Paper: PMC13563062
Source: Rummagene, which extracts columns of genes from supplementary tables. Genes are given as human symbols even where the study used another organism, and not in the table's order.

Column: GBB-25-e70059-s002.xlsx-Supplementary_Table_3-Supplementary_Table_3_Differential_analysis_between_the_control_group_and_the_AD_group_in_the_training_set_data
Genes (435): AASDHPPT, ACACB, ACSL4, ACSS1, ACTR10, ADAM22, ADCY1, ADCYAP1, ADGRL1, AEBP1, AGO2, AHNAK, AK5, AMPH, ANKRD18A, ANLN, ANO3, APLNR, ARHGAP32, ARHGDIG, ARID4B, ARRDC2, ATF4, ATP1B1, ATP2A2, ATP2B3, ATP6AP2, ATP6V1B2, ATP6V1D, ATP6V1G2, ATP6V1H, B3GNT6, BASP1, BCAS1, BCL6, BEX1, BEX2, BEX4, BEX5, BGN, BRWD1, BSG, BTBD10, BTBD8, C1QTNF1, C2orf80, CACNG3, CADPS, CALD1, CALY, CAP2, CAPS, CAVIN1, CBLN4, CCDC125, CCDC9B, CCK, CCKBR, CD151, CD44, CDH13, CDK11A, CENPB, CERS1, CFLAR, CHGB, CHL1, CHN1, CHST6, CKMT1A, CKMT1B, CLDN5, CMTM3, CNNM3, COX19, CPLX1, CPLX2, CPNE4, CRACDL, CREG2, CRYM, CSRNP1, CUEDC1, CYP26B1, CYP4X1, DACH2, DCLK1, DCLRE1C, DDIT4, DDIT4L, DDX27, DENND4C, DENR, DFFA, DGKB, DIRAS2, DLC1, DNM3, DSEL, DUSP1, DYNC1I1, DYNLT3, EIF2AK4, ELAVL4, ELMOD1, ELOVL4, EML3, ENC1, EPB41L3, EPHA4, ERICH3, EZR, FAM107B, FAM229B, FAM234B, FBXL2, FBXO34, FBXW7, FCGBP, FGF12, FGR, FKBP1A, FLNC, FOXC1, FOXO4, FZD9, G3BP2, GABARAPL1, GABBR2, GABRA1, GABRA2, GABRA5, GABRG2, GAD1, GAD2, GADD45G, GFAP, GLO1, GLRB, GNG2, GOT1, GPER1, GPM6A, GPRASP2, GRINA, GSDMB, GSDMD, HAUS2, HERC1, HEY2, HIGD1A, HOPX, HPCA, HPRT1, HSPB1, HSPB3, HYDIN, ICA1, ICA1L, INA, INPPL1, INTS13, ITFG1, ITGB5, ITM2B, ITPKB, ITPR1, ITPR3, ITPRIP, ITPRIPL2, ITSN1, JAZF1, KCNK1, KCNK12, KCNN3, KIFAP3, KIFBP, KLF2, KRCC1, KRT222, LAMP5, LDB2, LDHA, LDOC1, LEP, LLGL1, LPAR1, LRCH4, LRFN5, LRP11, LRP5, LRRC32, MAGEE1, MAL2, MAP2K1, MAP2K4, MAP4, MAP4K4, MCM7, MID1IP1, MKNK2, MLKL, MLLT6, MOAP1, MOB3C, MORF4L2, MRAP2, MRPS30, MRTFB, MT1F, MT1H, MT2A, MUC1, MXD4, MYBPC1, MYOT, MYT1L, NACC2, NAP1L2, NAP1L3, NAP1L5, NAPB, NBEA, NBPF10, NBPF8, NCALD, NCOA7, NDE1, NDFIP1, NDRG4, NECAB1, NECAP1, NEFM, NELL1, NELL2, NFIC, NFKBIA, NIBAN2, NLK, NME1, NMNAT2, NOTCH1, NPTX2, NPY, NRGN, NRXN1, NSF, NSG1, NSG2, NT5DC3, NUBPL, NUDT11, OLFM3, OMG, OPA1, OXR1, PAK1, PARM1, PARP10, PCDH7, PCLO, PCSK1, PCSK1N, PDCD4, PDGFRB, PDP1, PEX11B, PFN2, PGAM1, PGAM4, PGRMC1, PIANP, PIGX, PIP4K2B, PKM, PLA2G2D, PLIN4, PLOD1, PLPPR4, PLXNB1, PNKD, PNMA1, PNMA2, PNMA8A, PPFIBP2, PPP3CA, PPP3CB, PPP3R1, PREPL, PRKCB, PRKCG, PRMT2, PTBP1, PTH1R, PTPRN, R3HDM1, RAB13, RAD51, RAPGEF3, RASL11B, RASL12, RAX2, RBM14, RBM6, RCAN2, REEP1, REPS2, RGS1, RGS4, RGS7, RHOQ, RIMBP2, RNF213, RSPO2, RTN1, RTN4, SC5D, SCG2, SCG3, SCG5, SCN2B, SCN3B, SCOC, SCRIB, SERINC1, SERPINA3, SERPINI1, SFMBT2, SGIP1, SH3GL2, SIPA1, SLC12A5, SLC15A3, SLC16A9, SLC25A18, SLC30A3, SLC39A10, SLC5A3, SLC6A12, SLC6A15, SLC7A2, SLC9A6, SLITRK1, SLITRK4, SMIM43, SNAP25, SNCA, SNX10, SORBS1, SPACA6, SPCS1, SPHKAP, SST, ST6GALNAC5, STAMBPL1, STAT4, STEAP2, STMN2, STRIP2, STX1A, STXBP1, SUB1, SUCLA2, SULT4A1, SV2B, SVOP, SYAP1, SYBU, SYN2, SYNJ2BP, SYNPR, SYP, SYT1, SYT13, SYT4, SYTL4, TAF13, TAGLN, TAGLN3, TBC1D9, TCEAL6, TCEAL7, TEAD2, TESPA1, THOC2, TM2D3, TMC6, TMEM106A, TMEM14A, TMEM178A, TNFSF14, TNS3, TOMM20, TP53I13, TPM2, TRABD, TRIM36, TRIM37, TSPAN13, TSPAN7, TSPO, TSPYL1, TUBA1C, TUBB2A, TUSC3, UBALD1, UBE2N, UBXN2A, UCHL1, UQCRC2, VAMP2, VDAC1, VGF, VIP, VPS35, VSNL1, WASF1, WDR47, WWOX, XK, YWHAB, YWHAE, YWHAG, YWHAZ, ZBTB20, ZCCHC12, ZCCHC24, ZHX3, ZNF160, ZNF25, ZNF365, ZNF385B, ZNF771, ZNF786, ZNF93
